Gene lists read by software from the paper's tables and supplementary files (Rummagene). Names were converted to human gene symbols, whatever the organism studied; row order is not kept.

Genes (1117): A2M AASDH ABHD12 ABHD3 ABR ACSBG1 ACSL3 ACSS3 ACTB ACTR3B ADAM23 ADAM33 ADCY2 ADCY3 ADD3 ADGRA3 ADGRG1 ADGRL3 ADGRV1 AFAP1L2 AFF1 AFF2 AFG2A AFMID AGFG1 AGO3 AHCYL2 AHI1 AK9 AKAP12 AKAP13 AKT3 ALCAM ALK AMOTL1 ANGPT2 ANK2 ANK3 ANKFN1 ANKRD12 ANKRD20A1 ANKRD28 ANKRD36 ANKRD36C ANKRD44 ANKRD6 ANKS1B ANLN ANO3 ANOS1 ANP32B ANXA2 AOPEP APC APC2 APCDD1 APLP1 APLP2 APOE APOLD1 APOO AQP4 AR ARFGEF3 ARGLU1 ARHGAP11B ARHGAP31 ARHGAP35 ARHGAP42 ARHGAP5 ARHGEF10L ARHGEF4 ARHGEF6 ARHGEF7 ARL15 ASAP1 ASAP2 ASF1B ASPM ASPN ASRGL1 ATAD2 ATAD5 ATCAY ATE1 ATP1A2 ATP1B1 ATP2B4 ATRNL1 ATXN1 AUTS2 AVL9 B2M B3GALT5 B4GALNT1 B4GALT6 BAALC BAIAP2L2 BARD1 BAZ2B BCAN BCAS1 BCAS3 BCKDHB BCL2 BCOR BICC1 BLM BMPER BMPR1B BOC BORA BRCA1 BRCA2 BRINP1 BRINP3 BRIP1 BTBD3 BUB1 BUB1B C11orf58 C1QL1 C1orf56 C2orf69 CA1 CA10 CA8 CABLES1 CACHD1 CACNA1A CADM1 CADM2 CADPS CALN1 CAMK2D CAMK2G CAPS2 CASK CAV3 CBFB CCDC138 CCDC14 CCDC150 CCDC171 CCDC18 CCDC77 CCDC80 CCSER2 CD44 CD59 CD63 CD99 CDC25B CDC25C CDC27 CDC42BPA CDC42EP4 CDC42SE1 CDCA2 CDH10 CDH11 CDH13 CDK1 CDK14 CDK18 CDK19 CDK5RAP2 CDK6 CDK8 CDKAL1 CDON CECR2 CENPE CENPF CENPI CENPK CENPO CENPP CEP112 CEP128 CEP135 CEP152 CEP192 CEP295 CEP57 CEP63 CEP70 CEP78 CERCAM CERS4 CHAF1A CHD7 CHD9 CHEK1 CHEK2 CHKA CHL1 CHN1 CHRM3 CHST11 CILK1 CIP2A CIRBP CIT CKAP2 CKAP2L CKAP5 CKMT2 CLASP1 CLDN11 CLEC12A CLNS1A CLSPN CLU CMC2 CNTLN CNTN1 CNTNAP2 CNTNAP3B CNTNAP5 CNTRL COL11A1 COL20A1 COL2A1 COL4A3 COL6A1 CORO1C CPAP CPEB4 CPM CPNE5 CPNE8 CPQ CRACD CRB1 CRLF3 CROCC CSE1L CSGALNACT1 CSMD1 CSMD2 CSMD3 CSPG5 CSRNP3 CST3 CTDSP2 CTNNA1 CTNNA2 CTNNA3 CTNND2 CTTN DCAKD DCC DCLK1 DCLK2 DCLRE1C DCT DCX DDR1 DDR2 DDX11 DDX17 DEK DENND2B DENND4A DEPDC1B DGCR2 DGKB DGKG DGKI DIAPH2 DIAPH3 DISC1 DKK3 DLG1 DLG2 DLGAP1 DNA2 DNAAF9 DNM3 DNMT1 DOCK10 DOCK6 DOCK7 DOK5 DPP10 DPY19L2 DPYSL3 DSCAM DSCAML1 DSN1 DST DSTYK DTL DTNA DYNC2H1 DYNC2LI1 DYRK1A E2F3 ECHDC2 ECT2 EEF2 EEPD1 EFR3B ELF1 ELMO1 ELOVL5 ENPP6 EPB41L2 EPB41L3 EPB41L4B EPHA4 EPHB1 EPHB2 EPN2 EPS8 ERBB3 ERBB4 ESR2 ESRRG ETV1 ETV6 EVI5 EXO1 EXT1 EYA1 EYA2 EYS EZH2 FA2H FABP7 FADS2 FAF1 FAM110B FAM117B FAM135B FAM13C FAM228B FANCA FANCB FANCC FANCD2OS FANCI FANCL FAT3 FAXDC2 FBN3 FBXL5 FBXO42 FERMT1 FGF12 FGF14 FGFR1 FGFR1OP2 FGFR2 FHIP1A FHOD3 FIGN FIP1L1 FIRRM FKBP10 FKBP5 FMNL2 FN1 FNBP1 FNIP2 FOXO1 FOXP1 FRAS1 FRMD4A FRMD4B FRMD5 FRMD6 FRY FSHR FTH1 FUS FUT9 FYN GABBR1 GABBR2 GABRB3 GAD1 GALK2 GALNT13 GAN GAREM1 GAS7 GEN1 GFAP GFPT2 GGH GHR GINS1 GINS3 GLCCI1 GLI3 GLIS3 GLRA3 GLUD1 GLYATL2 GNG12 GNG2 GNG4 GOLGB1 GOLIM4 GPC1 GPC3 GPC6 GPD2 GPM6B GPR137B GPR137C GPR158 GPR17 GPR180 GPR82 GPRC5B GPX3 GRIA2 GRIA4 GRID1 GRID2 GRIK1 GRIK2 GRM5 GSN GTPBP2 GTSE1 H2AC6 H2AZ1 HAT1 HELLS HEPACAM HEPN1 HES4 HEY2 HIBCH HIP1 HLA-A HLA-B HLA-C HMGA2 HMGB1 HMGB2 HMGN2 HMGXB4 HP1BP3 HUNK ID1 ID2 ID3 ID4 IER2 IFI6 IFNAR2 IGF2BP2 IGFBP5 IGSF11 IGSF9B IL1RAP IL1RAPL1 IMMP2L INTS3 IQCJ-SCHIP1 IQCK IQGAP3 IRS2 ITCH ITFG1 ITGAV ITGB3BP ITM2B ITPR2 JARID2 JMJD1C JUN KALRN KANK1 KAT2A KAZN KCND2 KCND3 KCNE4 KCNH5 KCNH7 KCNH8 KCNIP4 KCNMB2 KCNMB4 KCNN3 KCNQ5 KCNS3 KCTD2 KDM4C KHDC1 KHDRBS3 KIAA1217 KIAA1328 KIAA1549L KIAA1671 KIAA1755 KIF14 KIF15 KIF18A KIF18B KIF1B KIF20B KIF21A KIF24 KIF26B KIF2C KIF4A KIF7 KIFC1 KLHDC8A KLHL29 KNL1 KNTC1 KPNA2 KPNB1 LAMA1 LAMA4 LARGE1 LBR LCORL LDLRAD3 LGR4 LHFPL3 LHFPL6 LIFR LIMCH1 LIMD1 LIN7A LIN9 LMBRD1 LMO4 LMO7 LPAR1 LPAR4 LRCH3 LRIG1 LRMDA LRP1B LRRC1 LRRC4C LRRFIP2 LRRK2 LRRN3 LRRTM4 LSAMP LTBP1 LTBP3 MACF1 MACROD2 MAML2 MAMLD1 MAN1A2 MAP2 MAP2K6 MAP3K20 MAP3K3 MAP4K4 MAP4K5 MAP6 MAPK10 MAPK6 MARCHF1 MAST1 MAST2 MASTL MATN2 MBNL2 MBOAT2 MBP MCM10 MEIS1 MEIS2 MELK MFF MFGE8 MFHAS1 MGAT5 MGME1 MICAL3 MICU1 MID1 MIS18BP1 MKI67 MKRN3 MLC1 MMD2 MMP16 MMS22L MND1 MOB3B MPHOSPH9 MPRIP MPZL1 MRC2 MSH2 MSI2 MT-ND3 MTBP MTCL2 MTSS1 MVB12B MYBL1 MYO5A MYRF MYRFL NASP NAV1 NAV2 NCAM1 NCAM2 NCAN NCAPD2 NCAPD3 NCKAP1 NCKAP5 NCOR2 NDC80 NDE1 NDRG3 NDUFAF1 NDUFAF6 NDUFB9 NEDD4L NEGR1 NEIL3 NETO1 NEURL1B NEXMIF NFASC NFIA NFIC NHLRC3 NHS NHSL1 NKAIN3 NKAIN4 NMNAT3 NMU NNT NOSTRIN NOVA1 NPAS3 NR2F1 NRG1 NRG3 NRP2 NRXN3 NSD2 NSMAF NTM NTN1 NTRK2 NTRK3 NUBPL NUCB2 NUCKS1 NUDT4 NUF2 NUMB NUP107 NUSAP1 NXPH1 ODF2 OGA OLFM2 OMD OPCML OPHN1 OSBP2 OSBPL1A OSBPL3 OSBPL6 OTUD7B OVCH1 OVOL2 OXCT1 P2RY14 PAG1 PAK3 PARD3B PARPBP PAX3 PAXBP1 PBK PBX1 PBX3 PCDH11X PCDH11Y PCDH15 PCDH7 PCDH9 PCNX2 PCSK2 PDE1C PDE3B PDE4B PDE4D PDE8A PDE9A PDGFRA PDGFRB PDS5B PDZD2 PDZRN3 PFKFB3 PGRMC1 PHACTR1 PHACTR3 PHC2 PHIP PHLDA1 PHLDB1 PHLPP1 PHTF2 PHYHIPL PIGC PIK3C2A PIP5K1A PITPNC1 PKNOX2 PKP4 PLCB1 PLD5 PLEKHA7 PLEKHG1 PLEKHH2 PLP1 PLPP1 PLPP3 PLPPR1 PLXDC2 PLXNA2 PMP2 PNISR POLA1 POLA2 POLD3 POLH POLQ POLR2F PON2 PPARD PPFIA2 PPFIBP1 PPM1D PPM1E PPP1R12B PPP1R16B PPP2R2B PPP2R5A PRC1 PRCP PREX1 PREX2 PRICKLE1 PRICKLE2 PRIM1 PRIM2 PRKAR1B PRKDC PRKG1 PRKG2 PRKN PRUNE2 PSAP PSAT1 PSD3 PSMA1 PTK2 PTN PTPN13 PTPRD PTPRE PTPRJ PTPRK PTPRM PTPRT PTPRZ1 PXDN QKI RAB11A RAB27B RABL6 RACGAP1 RAD18 RAD51AP1 RAD51B RALGPS1 RAMP1 RANBP17 RAPGEF1 RAPGEF4 RASGEF1B RASGEF1C RB1 RBFOX1 RBL1 RBMS3 RBPJ RDX REDIC1 REEP3 RETREG1 REV3L RFC1 RFC3 RFTN2 RFWD3 RFX2 RFX3 RFX4 RGMA RGMB RGS17 RGS3 RGS6 RGS7 RHBDL2 RHBDL3 RICTOR RIF1 RIMS1 RIN2 RMI1 RNASEH2B RNF115 RNF130 RNF150 RNF213 RNFT2 ROBO1 ROBO2 RORA RPAP2 RPL10 RPL27A RPL3 RPL30 RPS25 RPS6 RRAS2 RRM2 RTKN RTKN2 RTN4 RTTN RUFY3 RYBP RYR1 SAE1 SAMD4A SANBR SASH1 SAT1 SATB2 SCFD2 SCG5 SCLT1 SCMH1 SCML2 SCN1A SCN3A SCRG1 SDC3 SDK1 SECISBP2L SEL1L3 SEMA4D SEMA5A SEMA5B SEMA6A SEMA6D SEPTIN10 SEPTIN7 SERHL2 SERINC5 SERP1 SESN3 SETBP1 SEZ6L SFMBT2 SFXN5 SGCD SGK1 SGO2 SGSM1 SH3D19 SH3GL3 SH3PXD2B SH3RF3 SHISA6 SHROOM4 SIMC1 SIPA1L1 SIRT2 SKA2 SLC1A3 SLC22A23 SLC24A2 SLC24A3 SLC25A26 SLC25A27 SLC2A13 SLC35D4 SLC44A1 SLC44A5 SLC4A4 SLC4A8 SLC6A11 SLC7A14 SLC8A1 SLC9A9 SMAD2 SMC1A SMC2 SMC4 SMCHD1 SMOC1 SNCAIP SNORC SNTB1 SNTG1 SNX32 SOBP SORBS1 SORCS1 SORCS3 SORL1 SOX10 SOX4 SOX5 SOX6 SP110 SP3 SPARC SPARCL1 SPATA6 SPC24 SPC25 SPIDR SPOCK1 SPON2 SPPL3 SPSB4 SPTBN1 SRCIN1 SREBF2 SRGAP1 SRGAP2 SRSF10 SRSF5 SSBP2 SSH2 ST18 ST3GAL3 ST6GAL1 ST8SIA1 STAG1 STAMBP STAT3 STIL STK3 STK32A STK32B STMN1 STRADB STRN STXBP5L SUGP1 SUGP2 SUZ12 SWT1 SYN3 SYNDIG1 SYNE1 SYNE2 TAB2 TACC3 TBC1D31 TBCD TBL1XR1 TCF4 TCF7L1 TCF7L2 TDG TEAD1 TENM3 TENM4 TENT4A TET1 TEX14 TF TFEB TFPI THSD7A TIAM1 TIMP1 TIMP2 TIMP3 TLE4 TLN2 TMBIM6 TMEM108 TMEM123 TMEM132B TMEM163 TMEM65 TMEM9B TMOD1 TMOD2 TMPRSS5 TMTC1 TMTC4 TNC TNFRSF21 TNIK TNR TNS2 TNS3 TOB2 TOM1L2 TOP2A TOP6BL TOX TPX2 TRA2B TRAK1 TRIM13 TRIM2 TRIM44 TRIM9 TRPC3 TRPS1 TSC22D4 TSHZ2 TSPAN31 TSPAN5 TTC14 TTC28 TTLL11 TTLL7 TTYH1 TTYH2 TUBB TUBB2B UBE2E2 UBE2T UBR3 UGP2 UGT8 UHRF2 UNC5D URGCP URI1 URM1 USP13 USP37 USP40 USP43 USP54 UTRN VCAN VCL VIM VPS45 WASF1 WASF2 WDR62 WDR76 WIPF1 WIPF2 WLS WNK2 WSB1 WWC1 WWOX WWTR1 XKR4 XPO1 XYLT1 YPEL1 ZBTB20 ZCCHC17 ZDHHC17 ZEB2 ZFHX4 ZFP36L1 ZFPM2 ZFYVE16 ZGRF1 ZHX2 ZIC1 ZKSCAN1 ZNF124 ZNF318 ZNF365 ZNF367 ZNF429 ZNF43 ZNF516 ZNF519 ZNF536 ZNF608 ZNF638 ZNF704 ZNF714 ZNF730 ZNF804A ZNF804B ZNF83 ZWINT
Column: 41598_2025_97053_MOESM2_ESM.xlsx-S4a_GBM_PDX-Table_S4a_Upregulated_genes_per_each_cluster_of_GBM_PDX_sample

Genes (253): ABCA3 ACSL1 ACTG1 ADGRL3 AEBP1 AFF1 AGAP1 APOE APOO ARB2A ARHGAP15 ASH1L ATP1B3 ATP5ME B2M BASP1 BCL2L14 BEST1 BNC2 BNIP3L BPTF CACNA2D3 CAMK2D CAMTA1 CANX CLU COL6A2 CPOX CTNNA3 CTSB CYRIB CYTH1 DAPK1 DDX1 DENND3 DNM2 DOCK4 DOCK8 DPP10 DPYD DST EEF1A1 EFCAB3 EIF2B5 ELL2 EPB41L3 FCGBP FGD4 FIP1L1 FMNL2 FOSL2 FRMD4A FTH1 FTL GAB2 GALNT17 GAPDH GCDH GLUL GNAS GRB2 GRID2 GXYLT2 HECTD4 HIF1A HLA-A HLA-B HLA-C HLA-DRA HLA-DRB1 HLA-DRB5 HS3ST4 HSD17B12 HSP90AB1 HSP90B1 HSPA1A HSPA1B IGF2 ITGAX KAZN KCNMA1 KCNQ2 KDM5B LAPTM5 LDLRAD4 LPCAT1 LRMDA LRP1B LUC7L3 MACROD2 MAMDC2 MAN2A1 MEF2C MGAT1 MSI2 MSR1 MT-ATP6 MT-CO1 MT-CO3 MT-ND3 MT-ND4 MT1X MT2A MTHFD1L MYCN MYO1F MYO9B NAMPT NAV2 NBAS NFIA NFIB NPAS3 NRG3 NUMB NUPR1 PADI2 PARD3 PCNX2 PDE3B PDE4B PDS5B PELI1 PFKFB3 PHACTR2 PIK3C2A PLAGL1 PLEKHA5 PLEKHA6 PLEKHA7 PLIN2 PLXDC2 PNISR PPM1G PRKAG2 PSAP PSMC2 PTDSS2 PTMA PTPRS RACK1 RAPGEF1 RASAL2 RBFOX2 RBM6 RGS7 RHBDF2 RIMS2 RNF111 RNF149 RNF19B ROBO1 RPL10 RPL11 RPL12 RPL13A RPL14 RPL18 RPL19 RPL21 RPL24 RPL27A RPL29 RPL3 RPL31 RPL32 RPL34 RPL35 RPL35A RPL36 RPL37 RPL37A RPL38 RPL41 RPL5 RPL6 RPL7A RPL8 RPLP0 RPLP1 RPLP2 RPS11 RPS12 RPS14 RPS15 RPS18 RPS19 RPS21 RPS23 RPS24 RPS25 RPS27 RPS29 RPS3 RPS4X RPS5 RPS6 RPS7 RPS8 RSF1 SAMSN1 SAT1 SDCBP SEMA4B SERF2 SF3B5 SFI1 SFMBT2 SIK3 SIPA1L1 SLC11A1 SLC12A3 SLC16A10 SLC16A3 SLC27A4 SLC2A5 SLC35F1 SLC7A5 SLC8A1 SMYD3 SNRNP70 SNX6 SORL1 SPP1 SPTBN1 SRGAP2 SRGN SRRM2 SSH2 STAB1 STEAP1B SYNE2 TBC1D22A TBC1D8 TFDP2 TMEM150C TMSB4X TNFRSF1B TRIO TTC28 TXNRD1 UBC UBE3C UTRN VPS53 WWOX XPO1 ZCWPW2 ZFHX3 ZNF331 ZNF345 ZNF90 ZSWIM6
Column: 41598_2025_97053_MOESM2_ESM.xlsx-S4b_ICGC_GBM61-Table_S4b_Upregulated_genes_per_each_cluster_of_ICGC_GBM61_sample

Genes (2071): A2M A4GALT AAGAB ABAT ABCA10 ABCA3 ABCA6 ABCA8 ABCA9 ABCB1 ABCG2 ABHD17A ABHD2 ABI1 ABLIM1 ABR ACAP2 ACIN1 ACP6 ACSBG1 ACSS3 ACTB ACTG1 ACTN2 ACTN4 ACTR2 ACVR1 ACVRL1 ACYP2 ADAM10 ADAM28 ADAMTS8 ADAMTS9 ADAR ADARB2 ADCY2 ADCY3 ADCY9 ADD1 ADGRA2 ADGRD1 ADGRF5 ADGRL2 ADGRL4 ADIPOR2 ADIRF AEBP1 AFAP1L1 AFDN AFF1 AFF3 AFF4 AGAP1 AGFG1 AHCYL1 AHCYL2 AHNAK AIF1L AK2 AKAP13 AKAP6 AKAP8L AKR1B1 AKR1C1 AKR1C3 AKT2 ALCAM ALG13 ALMS1 ALPK1 AMBRA1 AMMECR1 AMZ1 ANAPC5 ANGPT1 ANGPT2 ANGPTL1 ANGPTL4 ANK2 ANK3 ANKFN1 ANKRD10 ANKRD11 ANKRD12 ANKRD23 ANKRD28 ANKRD40 ANKRD44 ANKS1A ANKS1B ANO10 ANO2 ANO3 ANO6 ANP32B ANTXR1 ANTXR2 ANXA11 ANXA2 ANXA5 ANXA6 AOAH AP1B1 AP1M1 AP2S1 AP3S1 AP5Z1 APBB1IP APBB2 APC APC2 APCDD1 APOD APOE APOLD1 APOO APPL1 AQP4 ARAP3 ARCN1 ARF4 ARFGAP3 ARFGEF1 ARFGEF2 ARFRP1 ARGLU1 ARHGAP10 ARHGAP15 ARHGAP21 ARHGAP22 ARHGAP24 ARHGAP26 ARHGAP29 ARHGAP32 ARHGAP42 ARHGDIA ARHGDIB ARHGEF12 ARHGEF26 ARHGEF4 ARID1B ARL15 ARL4A ARMC8 ARMC9 ARNT2 ARPP19 ARPP21 ARRB1 ARRDC2 ARRDC4 ARSG ASAP1 ASCC1 ASPH ASPNAT ASTN1 ATAD1 ATF6 ATG9A ATOH8 ATOSA ATP10A ATP10B ATP10D ATP11A ATP11C ATP13A4 ATP1A2 ATP1B3 ATP5F1A ATP5F1B ATP5F1D ATP5F1E ATP5IF1 ATP5MC1 ATP5ME ATP5MG ATP5MJ ATP5PB ATP6V0A1 ATP6V1B2 ATRN ATRNL1 ATXN7L1 AUTS2 B2M BAALC BACE2 BACH1 BAD BAIAP2L1 BAIAP2L2 BBS9 BCAM BCAP29 BCAP31 BCAR3 BCAS1 BCAS3 BCL2 BCL2L1 BCL2L13 BCL2L14 BEX3 BGN BICC1 BICD1 BLCAP BLTP1 BLZF1 BMERB1 BMP2K BMP6 BMPR1A BNIP2 BRD2 BRI3 BRINP3 BRK1 BROX BSG BST2 BTBD10 BTBD2 BTBD9 BTF3 BTG1 BTNL9 C10orf90 C1QC C1QTNF1 C1S C1orf56 C2CD2 C3 C4orf36 C6orf62 C7 C8orf34 CA10 CACNA1A CACNA1C CACNA2D3 CACNB2 CACNG4 CADPS CADPS2 CALCOCO2 CALD1 CALM1 CALN1 CALR CALU CAMK1D CAMK2N1 CAMLG CAND1 CAP1 CAPNS1 CAPZA1 CAPZB CARD8 CARMIL1 CASK CASP4 CAVIN1 CAVIN2 CBFA2T2 CC2D1A CCDC138 CCDC141 CCDC171 CCDC50 CCDC68 CCDC82 CCDC85A CCDC85B CCN2 CCND2 CCND3 CCNI CCNL1 CCNL2 CCSER1 CD151 CD164 CD2AP CD320 CD4 CD44 CD53 CD55 CD59 CD74 CD81 CD93 CD99 CDA CDC14A CDC16 CDC42BPA CDC42BPB CDC42EP4 CDC42SE1 CDC50A CDH10 CDH11 CDH13 CDH19 CDH20 CDH6 CDR2 CDS2 CDYL2 CEBPB CEBPD CELF2 CEMIP CEMIP2 CENPB CEP112 CEP135 CEP192 CEP290 CFH CFI CFL1 CFLAR CGGBP1 CGNL1 CHCHD10 CHCHD3 CHD4 CHD7 CHIC2 CHKA CHM CHMP5 CHN2 CHRM3 CHST11 CHST9 CHSY1 CIAO1 CIAO2B CIRBP CIRSR CISD1 CLASP1 CLASP2 CLDN11 CLDN5 CLEC14A CLEC16A CLIC1 CLIC4 CLIP1 CLMP CLTC CLU CMIP CMTM8 CNDP2 CNKSR3 CNN3 CNOT12 CNOT6L CNTLN CNTN3 CNTNAP3 CNTNAP3B CNTNAP5 COBL COBLL1 COL11A1 COL15A1 COL18A1 COL1A1 COL1A2 COL23A1 COL4A1 COL4A2 COL5A3 COL6A2 COL6A3 COL8A1 COL9A1 COL9A2 COLEC12 COMMD10 COMMD6 COMMD7 COMT COPS6 COX14 COX16 COX20 COX4I1 COX6B1 COX6C COX7A1 COX7A2 COX7C COXFA4L2 CP CPE CPM CPNE8 CRBN CREB5 CREBZF CRIM1 CRIP2 CRK CRYAB CSF2RA CSF3R CSGALNACT1 CSMD1 CSMD2 CSMD3 CSNK1A1 CST3 CSTB CSTPP1 CTBP2 CTDSPL CTNNA1 CTNNA3 CTNNB1 CTNND2 CTPS1 CTSB CTSZ CTTNBP2NL CUTA CUX1 CWF19L2 CXCL12 CYB5R3 CYBA CYFIP1 CYP1B1 CYP7B1 CYRIB CYSLTR1 CYTH3 CYYR1 DAAM2 DAB1 DACH1 DAP DAPK1 DAPK3 DARS1 DAZAP2 DCAF8 DCBLD1 DCC DCLK2 DCLRE1C DCN DCTN2 DDAH2 DDR1 DDX43 DDX52 DENND4C DENND6A DEPP1 DEPTOR DGKE DGKG DGKH DHRS3 DHX15 DHX36 DICER1 DIS3L2 DISP1 DLC1 DLG2 DLGAP1 DLST DMD DNAAF4 DNAAF9 DNAJB11 DNAJC1 DNAJC13 DNAJC24 DNAJC27 DNAJC5 DNM3 DOCK10 DOCK4 DOCK5 DOCK7 DOCK8 DOCK9 DPF3 DPM3 DPP10 DPP6 DPYD DPYSL2 DRAP1 DROSHA DSCAM DSCAML1 DSTN DTNA DTWD1 DUS2 DUSP1 DUSP6 DYM DYNC1H1 DYSF EBF1 ECE1 EDEM3 EDF1 EDIL3 EDN3 EEF1A1 EEF1D EEF2 EEPD1 EFCAB14 EFCAB3 EFNB2 EGFL7 EI24 EIF1 EIF1AX EIF2AK3 EIF2B5 EIF2S2 EIF3A EIF4A1 EIF4B EIF4E2 EIF4ENIF1 EIF4G2 EIF4H EIF5 EIF5A EIF5B ELF1 ELK3 ELL2 ELMO1 ELMOD1 ELN ELOB ELOVL7 ELP3 EMCN EMP1 EMP2 ENG ENOX1 ENPEP ENPP2 ENTPD1 ENTREP1 ENTREP2 EP400 EPAS1 EPB41L2 EPHA3 EPHA4 EPHX1 EPM2AIP1 EPN2 EPS15 EPS8 ERBIN ERC2 ERG ERGIC3 ERICH1 ERP29 ESAM ESRRG ESYT2 ETFA ETS1 ETS2 ETV6 EVA1C EVI5 EWSR1 EXOG EXTL3 F13A1 F2R F3 FAM107A FAM107B FAM110B FAM117A FAM120B FAM135B FAM168A FAM174B FAM177A1 FAM177B FAM184A FAM228B FANCC FAR2 FARP1 FAT3 FAT4 FBLN1 FBN1 FBXL13 FBXL20 FBXL5 FBXL7 FBXO34 FBXW8 FCGBP FCGRT FCHO2 FCHSD2 FDPS FERMT1 FGD4 FGD6 FGF12 FGF14 FHL2 FHOD1 FIGN FILIP1 FIP1L1 FIS1 FKBP15 FKBP1A FKBP2 FKBP5 FLI1 FLNB FLOT1 FLRT2 FLT1 FLVCR2 FLYWCH1 FLYWCH2 FMN1 FMN2 FN1 FNBP1 FNBP1L FNBP4 FNDC3A FNDC3B FNIP2 FOS FOSL2 FOXN3 FOXO1 FOXO3 FOXP1 FRMD4A FRY FRYL FSTL1 FTH1 FTL FTO FUBP1 FUS FUT9 FXYD5 FYB1 FYN FZD6 G3BP1 GAB1 GABRB1 GAD1 GADD45G GALNT1 GALNT13 GALNT15 GALNT18 GAREM1 GARRE1 GBA2 GDAP1 GFAP GFOD1 GFPT1 GGA1 GGCT GGNBP2 GGT5 GHR GIMAP4 GIMAP5 GIMAP6 GIMAP7 GIMAP8 GIPC2 GJA1 GJA4 GLCCI1 GLIS3 GLUD1 GLUL GMDS GNAI2 GNAQ GNAS GNB4 GNG5 GNG7 GNPTAB GOLGA8A GOLGB1 GOLPH3L GORASP2 GPATCH2 GPC3 GPC5 GPC6 GPCPD1 GPIHBP1 GPM6B GPR158 GPRC5B GPX1 GPX3 GPX4 GRAMD1A GRAMD1C GRAMD2B GRAPL GRB10 GRIA1 GRIA2 GRIK1 GRIK2 GRIK3 GRK5 GRM7 GRTP1 GSG1L GSK3B GSN GSTO1 GTF2A1 GTF2H2 GUK1 GULP1 H1-10 H2AJ H3-3B HAPSTR1 HCLS1 HDAC5 HDAC9 HDGFL3 HECW1 HEG1 HERC2 HERPUD1 HES4 HIF1A HIF3A HIGD1B HIP1 HIP1R HIPK3 HIVEP1 HLA-A HLA-B HLA-C HLA-DRA HLA-DRB1 HLA-E HLF HM13 HMBOX1 HMGB1 HNRNPA1 HNRNPA1L2 HNRNPA3 HNRNPDL HNRNPH1 HNRNPH3 HOMER2 HS3ST4 HS6ST3 HSD17B4 HSDL2 HSP90B1 HSPB1 HSPG2 HTT HYAL2 IAH1 ICAM2 ID1 ID2 ID3 ID4 IFI16 IFI27 IFI44 IFI44L IFI6 IFITM2 IFITM3 IFNAR2 IFNGR1 IGF1R IGF2 IGFBP2 IGFBP3 IGFBP4 IGFBP5 IGFBP7 IKBKB IL13RA1 IL1RAPL1 IL27RA IL4R IL6ST ILF3 ILK IMMP2L IMPDH1 INO80D INPP5D INPP5K INSR IP6K1 IQCK IQGAP1 IQGAP2 IQSEC1 IQSEC2 IRAG2 IRAK3 IRF3 ISG15 ISM1 ITGA1 ITGA10 ITGA6 ITGB1 ITIH5 ITM2A ITM2B ITM2C ITPKB ITPR2 ITPRID1 ITPRID2 ITSN1 ITSN2 IVNS1ABP JAG1 JAK1 JAK2 JAZF1 JCAD JOSD1 JUN JUND KALRN KANK2 KANK3 KAT2B KATNA1 KATNIP KAZN KCNAB1 KCND2 KCNIP4 KCNMA1 KCNMB2 KCNN3 KCNQ3 KCNQ5 KCNT2 KCTD12 KCTD7 KDM1A KDM5B KDR KGD4 KHDC4 KHDRBS3 KIAA1549 KIAA1671 KIF13A KIF1B KIF26B KIF3A KIFAP3 KIT KITLG KLF12 KLF6 KLF7 KLF9 KLHL2 KLHL29 KLHL32 KMT2E KREMEN1 LAMA2 LAMA3 LAMB2 LAMC1 LAMC3 LAPTM4A LARGE1 LASP1 LATS2 LBR LCLAT1 LCORL LDB2 LDLRAD4 LEF1 LEMD3 LEPR LGALS1 LHCGR LHFPL2 LHFPL3 LHFPL6 LIFR LIMA1 LIMCH1 LIMS2 LMAN2 LMBR1 LMO2 LNX2 LONRF1 LPAR6 LRCH1 LRIG1 LRMDA LRP10 LRP6 LRRC1 LRRC32 LRRC4C LRRC69 LRRC8A LRRFIP2 LRRK2 LRRTM3 LRRTM4 LSR LTBP4 LUC7L3 LUZP1 LYPLAL1 MACROD2 MACROH2A1 MACROH2A2 MAGI1 MAGI2 MAMDC2 MAML3 MAN1A1 MAN2A1 MAOA MAP1B MAP1LC3A MAP2 MAP2K5 MAP3K5 MAP3K8 MAP4 MAP4K2 MAP4K3 MAP7 MAPK1 MAPK10 MAPK14 MAPK4 MAPK8 MAPKAP1 MARCHF1 MARCHF3 MARCHF7 MARF1 MAST4 MBNL1 MBNL3 MBOAT2 MCC MCF2L MCM9 MCTP1 MDK MDN1 MEAF6 MECOM MED13 MED13L MED4 MEF2A MEF2C MEGF11 MEGF9 MERTK METAP2 MFGE8 MFSD1 MFSD2A MGLL MGMT MGP MGST1 MGST2 MIB1 MICAL2 MINDY2 MIS18BP1 MKNK2 MLEC MLLT10 MLLT6 MMD2 MMP14 MMP16 MMRN2 MOB1B MOB3B MORC3 MPPED2 MPST MRFAP1 MROH9 MRPL14 MRPL41 MRPS28 MRTFA MRTFB MS4A6A MSANTD2 MSI2 MSN MSRB3 MT1E MT1F MT1G MT1M MT1X MT2A MTCH2 MTHFD1L MTIF3 MTMR10 MTMR12 MTMR2 MTR MTSS1 MTUS1 MVP MXI1 MYCT1 MYH9 MYL12A MYL12B MYL6 MYL9 MYLIP MYO10 MYO15B MYO1B MYO1E MYO1F MYO5A MYO5C MYOF MYRFL MYRIP N4BP2 NAA38 NACA NACA2 NACC2 NAIP NAMPT NAP1L1 NAP1L4 NARS1 NAV1 NAV2 NAV3 NBEAL1 NCALD NCAN NCBP2AS2 NCEH1 NCKAP1 NCOA1 NCOA3 NCOA7 NDRG2 NDST1 NDUFA2 NDUFAF3 NDUFC1 NDUFS5 NDUFS6 NEBL NEDD4L NEGR1 NEK3 NEK9 NET1 NEURL1B NEXN NFAT5 NFATC2IP NFE2L1 NFIA NFKBIA NFYC NHLRC2 NHLRC3 NHSL1 NHSL2 NID1 NKD1 NLGN1 NLGN4Y NLRP1 NME3 NME4 NMNAT1 NMT2 NOC3L NOL10 NOL12 NOL4 NOP53 NOS1AP NOSTRIN NOTCH3 NOTCH4 NOVA1 NPAS3 NPDC1 NPIPB5 NPM1 NPTN NR2C1 NR2C2 NR2F1 NR2F2 NR3C2 NR5A2 NRCAM NREP NRG3 NRIP1 NRP1 NRP2 NRXN1 NRXN3 NSF NSMCE1 NT5C2 NT5C3A NTRK2 NTRK3 NUAK1 NUCB1 NUCKS1 NUDT21 NUDT4 NUMB NUP50 NUP54 NUP98 NXN NXPH1 OAZ1 OAZ2 ODR4 OGA OGT OLFML3 OLIG1 OPCML OPHN1 ORC4 ORMDL1 OS9 OSBPL3 OSBPL9 OSMR OST4 OSTC OSTF1 OTUD5 OTUD7B OXR1 PABIR3 PABPC1 PACSIN2 PALD1 PALMD PAMR1 PAN3 PANK3 PAPSS2 PAQR8 PARD3 PARD3B PARK7 PARP11 PARVA PARVB PAWR PAX3 PAXX PBX2 PCBP1 PCBP2 PCCA PCDH15 PCM1 PCNP PCNX2 PCOLCE2 PCSK5 PCYT1A PDCD4 PDE2A PDE4B PDE4DIP PDE5A PDE6D PDE8A PDGFRB PDHX PDIA4 PDK4 PDLIM1 PDS5A PDS5B PDXK PDZD2 PDZRN3 PDZRN4 PEAK1 PEBP1 PEBP4 PELI1 PER1 PFDN5 PFKFB3 PFKL PFN1 PGK1 PHACTR2 PHACTR3 PHC3 PHF1 PHF14 PHLDB2 PHLPP1 PHLPP2 PIAS1 PIAS2 PIBF1 PICALM PID1 PIEZO1 PIK3R1 PIK3R3 PIP4K2A PIP5K1B PITPNC1 PITPNM2 PIWIL4 PKN1 PKNOX2 PKP2 PKP4 PLA2G4A PLAAT3 PLAC9 PLCB4 PLCE1 PLCG2 PLCL2 PLD1 PLD5 PLEKHA1 PLEKHA5 PLEKHA6 PLEKHA7 PLEKHG1 PLEKHH2 PLIN2 PLOD1 PLPP1 PLPP4 PLPPR4 PLSCR1 PLSCR4 PLTP PLXDC2 PLXNA2 PLXND1 PMPCB PNKP PNN PNRC1 PODXL POLA1 POLD4 POLR2J POLR2L POMP PON2 PPARD PPCDC PPDPF PPFIBP1 PPM1B PPM1F PPM1H PPM1K PPM1L PPP1CC PPP1R13B PPP1R14A PPP2CB PPP2R2B PPP2R2C PPP2R5B PPP3CA PPP4R3B PPP5C PPP6C PPP6R2 PPTC7 PPWD1 PRCP PRDM11 PRDX5 PRELID2 PRELP PREX1 PRICKLE2 PRKAG1 PRKAG2 PRKCH PRKCI PRKD1 PRKD2 PRKG1 PRMT1 PRMT2 PRODH PROS1 PRPF40A PRRC2C PRRX1 PSMB3 PSMB6 PSMB7 PSMD13 PSME3IP1 PTAR1 PTCHD4 PTEN PTGDS PTGES3 PTH1R PTMA PTMS PTP4A1 PTPN1 PTPN14 PTPRB PTPRD PTPRE PTPRK PTPRM PTPRN2 PTPRZ1 PTTG1IP PUM2 PURA QRICH2 QTMAN R3HCC1L RAB11B RAB1A RAB21 RAB27A RAB2B RAB31 RAB5B RABGAP1 RAC1 RACK1 RAD21 RAD51B RAI14 RALBP1 RALGAPA2 RALGAPB RALGPS2 RALY RANBP10 RANBP3L RAP1A RAP1B RAP2A RAPGEF1 RAPGEF3 RAPGEF4 RAPGEF5 RAPH1 RARB RARS2 RASA2 RASAL2 RASGEF1B RASGRF2 RASGRP3 RASSF2 RASSF4 RASSF8 RB1 RBCK1 RBFOX2 RBM17 RBM20 RBM3 RBM39 RBM47 RBMS1 RBMS2 RBMS3 RBPJ RBPMS RCBTB2 RCSD1 RECK REEP3 REPS1 RERE RERG RETREG2 REV3L REX1BD RFX4 RGCC RGL1 RGL3 RGS22 RGS5 RGS6 RGS7 RHBDF2 RHOA RHOB RHOBTB1 RHOBTB2 RHOBTB3 RHOJ RIF1 RIMKLB RIPOR2 RMDN1 RNASE1 RND3 RNF114 RNF115 RNF144B RNF145 RNF167 RNF187 RNF19A RNF19B RNF213 RNF220 RNH1 RNPC3 ROBO1 ROBO4 ROCK1 ROMO1 RORA RPA1 RPGR RPL10 RPL10A RPL11 RPL12 RPL13 RPL13A RPL14 RPL15 RPL18 RPL19 RPL21 RPL23 RPL23A RPL24 RPL27 RPL27A RPL28 RPL29 RPL3 RPL31 RPL32 RPL34 RPL35 RPL35A RPL36 RPL37 RPL37A RPL38 RPL4 RPL41 RPL5 RPL6 RPL7A RPL8 RPLP1 RPLP2 RPP38 RPS11 RPS12 RPS13 RPS14 RPS15 RPS15A RPS16 RPS18 RPS19 RPS2 RPS20 RPS21 RPS23 RPS24 RPS25 RPS27 RPS27A RPS28 RPS29 RPS3 RPS3A RPS4X RPS4Y1 RPS5 RPS6 RPS6KC1 RPS7 RPS8 RPS9 RREB1 RRP1B RSPRY1 RSU1 RUFY3 RUNDC3B RUNX1 RUNX2 RUVBL1 RWDD1 RYBP RYR3 S100A11 S100A6 S100PBP SAMD12 SAMD4A SAMD9L SAMHD1 SAMM50 SANBR SAP18 SAR1A SASH1 SAT1 SATB2 SBF2 SCAF11 SCARB1 SCARF1 SCD5 SCGB2B2 SCLT1 SCN1A SCN3A SCRN2 SCYL1 SDCBP SDCCAG8 SDF4 SEC14L1 SEC24D SEC31A SEC61G SEC62 SELENOI SELENOP SELENOW SEMA5A SEPTIN11 SEPTIN4 SEPTIN7 SERF2 SERINC3 SERINC5 SERPINB6 SERPINB9 SERPINH1 SERPINI2 SERTAD2 SESN1 SESN3 SET SETDB1 SETX SEZ6L SF1 SFMBT2 SFT2D2 SGCD SGCZ SGK1 SGMS1 SGPL1 SGPP2 SH2B3 SH2D3C SH3BGRL3 SH3BP2 SH3D19 SH3KBP1 SHANK3 SHC2 SHISA5 SHISA6 SHLD1 SHROOM1 SIGIRR SIK2 SIK3 SIPA1L1 SIVA1 SKAP2 SKIL SLAIN1 SLC11A1 SLC16A1 SLC19A3 SLC1A3 SLC20A2 SLC22A23 SLC24A2 SLC24A3 SLC25A3 SLC25A40 SLC26A5 SLC27A4 SLC2A1 SLC30A1 SLC30A10 SLC30A9 SLC35D2 SLC35E2B SLC35F1 SLC37A3 SLC38A10 SLC38A11 SLC38A2 SLC38A5 SLC39A10 SLC39A11 SLC3A2 SLC44A2 SLC44A5 SLC47A1 SLC48A1 SLC4A4 SLC6A20 SLC7A1 SLC7A11 SLC7A5 SLC8A1 SLC9A7 SLCO1A2 SLCO2B1 SLCO3A1 SLF1 SLFN5 SLIT3 SLMAP SLTM SMAD1 SMAD5 SMAD9 SMAP2 SMCHD1 SMCO4 SMOC1 SMTN SMURF1 SMURF2 SNAPC3 SNED1 SNRK SNTB1 SNTG1 SNW1 SNX13 SNX22 SNX3 SNX6 SOD1 SOD2 SOD3 SORBS1 SORBS2 SORCS3 SORL1 SORT1 SOS1 SOX6 SP100 SP3 SPARC SPARCL1 SPC25 SPOCK1 SPOP SPRY1 SPTBN1 SPTLC1 SPTLC2 SRGAP1 SRGAP2 SRGN SRP14 SRP72 SRPK2 SRPX2 SRRM2 SRSF2 SRSF3 SRSF4 SSBP2 SSBP4 SSH2 SSR4 ST3GAL1 ST3GAL6 ST6GAL1 ST6GALNAC3 ST8SIA1 STAB1 STAG2 STARD13 STARD8 STAT3 STEAP1B STIM1 STK3 STK32A STK32B STK33 STK38 STK4 STOM STPG2 STX18 STX2 STXBP3 STXBP5L SUPT5H SWI5 SYF2 SYNDIG1 SYNE2 SYNPO2 SYPL1 SYT1 SYTL4 TAB2 TACC1 TAF11 TAF15 TAF3 TAFA1 TAGLN TAGLN2 TANC2 TANK TAPBP TAPT1 TAX1BP1 TBC1D1 TBC1D12 TBC1D22A TBC1D22B TBC1D2B TBC1D4 TBCK TBL1X TBL1XR1 TBXAS1 TCEAL4 TCF12 TCF7L1 TCF7L2 TCN2 TDRP TEAD1 TENM2 TENT5A TFRC TGFB1 TGFBR1 TGFBR2 TGFBR3 TGM2 THRAP3 THSD1 THSD4 THSD7A TIE1 TIMP1 TIMP2 TIMP3 TIPE1 TJAP1 TJP1 TKT TLE1 TLK1 TLN1 TM4SF1 TMA7 TMBIM6 TMCC3 TMED10 TMED2 TMED5 TMEFF2 TMEM108 TMEM123 TMEM132C TMEM132D TMEM143 TMEM150C TMEM160 TMEM163 TMEM179B TMEM204 TMEM232 TMEM248 TMEM267 TMEM74B TMEM87A TMEM9B TMF1 TMOD1 TMSB10 TMSB4X TMTC1 TNFRSF1B TNIK TNK2 TNKS TNR TNRC6C TNS1 TNS2 TNXB TOM1L2 TOMM7 TOP1 TOR1AIP1 TOR1AIP2 TPD52L1 TPGS2 TPK1 TPM1 TPM2 TPM4 TPT1 TRA2B TRAK1 TRAM1 TRAPPC10 TRIB2 TRIM9 TRIO TRIR TRMT1 TRPC4 TRPM3 TRPM6 TRPS1 TSC22D2 TSC22D3 TSHZ2 TSPAN14 TSPAN4 TSPAN5 TSPAN6 TTC3 TTC7A TTC8 TTN TUBA1A TUBA1B TUBD1 TUFM TUSC2 TUT7 TXN TXNIP TXNL1 TXNRD1 UACA UBAP2 UBB UBC UBE2B UBE2D3 UBE2E2 UBE2E3 UBE2G1 UBE2H UBE2J2 UBE2K UBE2Q2 UBE2R2 UBE3C UBE4A UBN1 UBTF UFL1 UHRF2 ULK3 UNC13B UNC79 UNC80 UQCRB USP15 USP24 USP31 USP39 USP40 USP48 USP53 USP54 USP6NL UST UTRN UVRAG VAMP5 VCAN VCL VEZT VIM VKORC1L1 VMP1 VPS28 VPS36 VPS54 VSIR VWF WAC WASF2 WASHC5 WBP1L WDFY1 WDFY2 WDHD1 WDR11 WDR46 WDR49 WDR82 WHAMM WIPF2 WIPI1 WLS WTAP WWC1 WWTR1 XAF1 XBP1 XPA XPO5 XPR1 XYLT1 YARS1 YBX1 YBX3 YES1 YPEL3 YPEL5 YTHDC1 YWHAZ ZBTB16 ZBTB18 ZBTB38 ZBTB44 ZBTB46 ZC3H11A ZC3H13 ZC3HAV1 ZDHHC14 ZDHHC2 ZDHHC7 ZEB1 ZEB2 ZFAND5 ZFHX3 ZFP36L1 ZFPM2 ZIC1 ZKSCAN5 ZNF106 ZNF142 ZNF160 ZNF251 ZNF275 ZNF33A ZNF362 ZNF366 ZNF385D ZNF428 ZNF431 ZNF462 ZNF608 ZNF609 ZNF611 ZNF618 ZNF652 ZNF680 ZNF738 ZNF846 ZNF875 ZNF90 ZNRF2 ZNRF3 ZRANB1 ZSWIM6 ZSWIM7 ZSWIM8 ZXDC ZYG11B
Column: 41598_2025_97053_MOESM2_ESM.xlsx-S4c_ICGC_PA56-Table_S4c_Upregulated_genes_per_each_cluster_of_ICGC_PA56_sample

Paper: PMC11997191
